Paper: PMC5564017
Gene lists read by software from the paper's tables and supplementary files (Rummagene). Names were converted to human gene symbols, whatever the organism studied; row order is not kept.

Column: TOBEJ-11-72.nxml--Unnamed_0
Caption: **1**  qPCR primer sequencesEIF4A2ACANRANXA3BGNCHADCOL1A1COL2A1COL10A1COMPDCNFMODGPC3IBSPLUMNCAM1OCT4PAX1TVCAN
Genes (19): ACAN ANXA3 BGN CHAD COL10A1 COL1A1 COL2A1 COMP DCN EIF4A2 FMOD GPC3 IBSP LUM NCAM1 PAX1 POU5F1 TBXT VCAN
